Gene lists read by software from the paper's tables and supplementary files (Rummagene). Names were converted to human gene symbols, whatever the organism studied; row order is not kept.

Genes (8): OTUB1, USP5, AR, KLK3, USP22, MDM2, FKBP5, GAPDH
Column: 41419_2021_4144_MOESM3_ESM.docx-2-Antibody
Caption: All detailed information can be found in Supplementary Table **1**  Supplementary table 1

Genes (9): NRAS, MAP2K1, HRAS, SRD5A2, AR, AKT1, KRAS, KLK3, MAP2K2
Column: 41419_2021_Article_4144.nxml--Protein
Caption: We next obtained all the relevant genes in the “prostate cancer” signaling pathway (map05**2**)  Top ten PCBP1-AS1-binding proteins*ARKRASSRD5A2HRASMAP2K2MAP2K1NRASKLK3HSP90AKT

Paper: PMC8452729
